Paper: PMC7895946 (part 2 of 2)
Source: Rummagene, which extracts columns of genes from supplementary tables. Genes are given as human symbols even where the study used another organism, and not in the table's order.

Column: 41398_2021_1256_MOESM6_ESM.xlsx-b_Der1_hippocampus-Unnamed_2
Caption: Supplementary Table 7
Genes (1784): FBXO41, MRPL12, ME1, AP3M2, NCS1, PGRMC1, ATP5PF, HAPLN4, GMPR, RPS10, ATP2A2, ISCU, ABLIM1, ALDH9A1, NCSTN, CUL3, LAMTOR3, GSTO1, ANXA6, ATP6V1E1, ADD2, TRIM9, PPID, DDAH1, APPL1, MYO6, HOMER1, MIX23, SNX30, SCAI, SNX12, ATP2B3, AGAP2, COPS8, GPD2, PCLO, SLC25A1, ERC2, SNX2, SYNPR, PTPRG, PRKACB, IDH3B, PSMD12, TWF2, RHOT1, CLYBL, PMPCA, SLC23A2, VGF, PKM, SORCS2, SLC25A18, RPL22, C1QBP, CASKIN1, ACTR3, RTN3, PYGB, CD200, PSD3, RPS9, GSK3A, MLC1, ARFGAP1, PRKCA, PSMD8, CRYM, GATD1, ALDOA, CSNK2A2, TCP1, IMPA1, FXYD6, LRRC4B, PTPRS, CPNE4, PTPN2, STUM, PITPNA, MBLAC2, GET3, RUFY3, TMEM35A, PRDX1, TMX4, FAM177A1, PFDN2, GABRB1, FNTA, CALR, C2CD5, NDUFS4, RPS15A, PABPC4, CDH11, ASL, PPIA, CARMIL2, RUNDC3A, ACAN, GLUD1, NNT, SHISA7, PSMD4, MGLL, HSPA4, RAB3D, MIF, CCT6A, UBQLN2, ETFA, NDUFB11, SLC12A2, PIP4K2B, CBR1, GABRA2, ACP1, APBB1, PEG10, SYN2, SACM1L, TTC1, TSFM, RUVBL2, CLTB, SHANK1, PRRT3, ADH5, ETF1, RPS14, PDIA6, NECAP1, NIF3L1, MAPRE3, DOCK9, CYC1, ROGDI, COPS5, NUTF2, TPT1, CHADL, ETFDH, SLC25A25, TPD52L2, SFXN1, SCN2A, CHP1, PLCH2, CCT3, ATP4A, ERLIN2, PPM1E, SLC6A9, TENM4, PRXL2B, EXOC3, VPS52, VTA1, EPB41L1, NEDD4L, VDAC1, GPT2, TUBA4A, SLC44A2, CAB39, HIBCH, CAMK2B, SHISA6, WRN, MAPT, HSD17B4, PRMT8, TMEM132B, CYCS, ECHS1, SMPD3, PLP1, SLC27A4, SYNE1, GNG7, MRPL45, SPTBN2, TTYH3, GNG12, NTNG1, SOD1, SUCLG1, TBC1D10B, WFS1, VAPA, RPS11, NCAM2, ATG9A, ATP1A2, PPP2R2A, DGKQ, SLC27A1, LAMTOR1, TRAF3, HSP90AB1, DLG2, PDCD6, RAD23B, LTN1, OMG, COXFA4, NDUFA6, MYO5A, DMAC2L, NSF, NGEF, FIS1, MDH2, RAB3A, MYH14, SRPK2, IRGQ, GNA11, GDA, SND1, CAP2, SPTBN1, NHERF1, SLC16A1, POLDIP2, RPLP0, MTX1, RAB6B, CLTA, RAB2A, PCDH1, SYNJ1, ARPC1A, CAMK1D, AP3B2, NRXN3, PGRMC2, CCNY, MAOA, CHCHD3, GUCY1B1, GLO1, SLC4A7, HSPA9, IGSF8, STK39, NDUFA12, GRIA3, STX1A, CTNND1, RAB4B, DBI, WDR44, GPC1, F3, SNCB, TLN2, PPM1A, ACYP1, DPYSL4, FXYD7, DNM3, ATP1B1, RDH12, DNAJC5, ATCAY, CAPN5, ADAM11, ELMOD1, PLS3, KCTD16, CBR3, ME3, MTFR1L, ADSS2, MICOS13, PSMD6, STOML2, HSBP1, FBXO2, CNR1, HOMER2, RAB8B, PSMD11, ANXA5, ATAD1, NSFL1C, PACSIN2, TRIM3, ACTR1B, SIPA1L1, RAB1B, NMT1, BLVRA, IQSEC1, SLC24A2, ABAT, DLAT, RPL18A, ROCK2, CBR4, DDX1, CTNND2, IVD, GPD1, CACNB1, PCK2, HEPACAM, GRIN1, PSMA4, PPFIA3, RAP1GAP2, PACSIN1, LYST, DLGAP2, CD81, SNAP25, GLOD4, SGIP1, PRDX6, RIMBP2, MT-ATP8, DYNC1I1, GK, NDUFA3, ATP6V1H, GAS7, ACTN4, VPS53, UBE2O, RPS6, PURG, GGT7, SYNPO, PMM1, SEPTIN9, SLC3A2, MYO18A, TOMM40L, TXNRD1, PFN1, SEPTIN8, DECR1, SLC25A22, MYH10, ATP6AP1, VPS50, SAR1A, SLC25A13, BDH1, PRKCSH, CADM1, RIDA, NDUFS6, WASL, RAB5C, OTUB1, SCRN1, FASN, CYB5R3, CNTN1, TPM1, SFXN5, ESD, RALA, CHORDC1, ARL8B, PPP1R9A, SYNCRIP, NDUFA10, CNTN2, ROBO2, PDIA4, PTK2, ACAD8, ATP5MK, HEXB, PPFIA2, LRRTM1, ITPR3, ATP5MG, MAT2B, NPLOC4, SDHC, MOG, STXBP5, REEP5, AQP4, OSBPL8, FBXL16, NDUFB6, ITGAV, GSR, KIF2A, DLD, PCYOX1L, CAMK2D, RHEB, ACSS2, NEDD8, TECPR1, TUFM, ATP5PO, BPNT1, DAAM1, SUCLA2, GPC4, GABRB3, STX1B, FABP5, HINT3, ALCAM, THEM6, VPS11, GAD2, ACADM, PLGRKT, LYNX1, PPP1CB, PKP4, ERP29, UBE2K, SH3GLB2, AIFM1, MFF, DCTN3, IDH1, RAB6A, RPL4, ATP6V1F, ETHE1, RPL26, NUCB1, KIF5C, CRTAC1, TNC, SCN1A, WARS1, ITSN1, PITPNM1, MAPK8, TNPO2, SNPH, PIN1, EXOG, HADHB, MPP3, CRK, VDAC3, PTPA, SEC22B, CACNA2D3, PRDX5, ARHGAP44, HTT, GABBR2, DDX6, SNX4, HADH, CAT, SLC4A4, CAPZB, NEBL, AHCYL1, CYRIB, EPS15L1, KRAS, MRAS, AP1S1, AKR1B10, CSNK1A1, COX6C, EEF1G, TPPP3, PPP2R5D, RPS5, APOE, CCT7, TSPAN7, KIF5B, TBCB, GPR37, SEPTIN7, AK5, GANAB, S100B, TAOK1, HDHD3, MAGI1, OLFM1, TUBB, MFN2, RPSA, RAB9B, ANK1, RWDD1, CACNB4, PRDX3, TRAPPC3, CS, DDB1, PDK1, VPS45, IDH2, NDUFAB1, ACAA2, ATP5PD, IDH3G, SLC1A2, HSDL1, MT-ND1, EXOC2, CORO2B, FKBP1A, KLC2, CLPP, GCDH, NDUFS2, CRMP1, COPS6, EPB41L2, SPTAN1, NDUFV2, DGKB, PLXNA4, CPNE1, NDUFB4, PSMB4, VAMP2, CADM2, MAP2K1, MFSD6, CADM3, SLC32A1, ADD3, VBP1, ADAP1, PHYHIPL, LANCL1, SEPTIN4, MPP2, GABRB2, CACNA1E, COX6A1, TIMM29, SYNGAP1, CAMKV, SLC2A3, PPP5C, PEPD, GABRA5, CFL1, GNAI2, CTNNA1, CCT4, PGLS, UQCRH, COPS2, ICAM5, VPS51, HSD17B12, ITM2C, PDHB, RAB7A, SLC6A1, C2CD2L, PRNP, NCALD, LYPLA1, CTSB, CUL5, NEFL, LASP1, DCTN5, NDUFB7, APMAP, UQCRFS1, PALM, CTTN, EPN3, MICU3, S1PR1, PTPRZ1, TFRC, PSMB5, OAT, RAP2A, CRYAB, OGT, CPT1C, VCP, CNTNAP2, GRM7, TBCE, NAP1L1, CD44, KCNMA1, NDUFB3, KALRN, SV2A, LRRC8A, FARSB, TIMM22, FHL1, L2HGDH, AKAP5, MAPK8IP3, INPP4A, TRAPPC6B, GOLGA5, SRM, CLTC, LCMT1, SLC25A23, ATP6V1A, GPRC5B, UCHL1, SMAP1, CDK5, USP9X, MINK1, TMEM126A, NEGR1, TOMM34, PPP3CB, S100A13, GPR158, SLC4A8, GJA1, NDUFA9, ATP1A3, SLC44A1, NEFM, NDRG4, SLC22A23, COX7A2, SLC6A17, FABP7, CDIP1, HADHA, DLGAP4, CACNB3, ATP6V1C1, GNG2, PCCB, CLDN12, BIN1, MYH9, COX4I1, SIRPA, ARRB1, ARPC5, CYB5R1, HSPA12A, RPN2, S100A1, LDHB, SGTA, OXCT1, TTYH1, PSMD3, GRIA1, SCN2B, GABARAPL2, SEPTIN3, ACAT1, GPM6A, GPHN, XPO1, MRRF, WDR47, DYNC1H1, PRUNE1, NAP1L4, NBEA, RNF11, STXBP5L, MAP1LC3B, SHANK3, ATP6V0C, SNX1, NDUFA2, NCKAP1, SNX6, AP2A1, GSTM1, ARF5, AKR1A1, MAP1B, VAPB, ARFIP2, CRKL, TMEM178B, CTNNB1, GABBR1, SRI, NIPSNAP2, NAXE, PGBD5, CCT5, YKT6, FIBCD1, INA, PRKACA, UBA1, KCNJ4, SLC25A3, PSAP, COMTD1, CCDC177, SLC30A3, CDC50A, CYFIP1, ALDH6A1, AUH, VAMP1, CTSD, TMED10, DPP10, GABRA1, RAB5A, NDEL1, MOB4, AP1B1, WDR48, TIMM50, STXBP1, TOMM40, ST13, PTPRN2, DPYSL5, UGGT1, PSMB3, CACNG8, PLD3, MT-ND5, CDC42BPB, RMDN3, RPL13, SEPTIN11, SDHA, MAOB, MAPRE2, LSAMP, SLC4A10, ARHGAP23, EFR3B, SYN3, TMEM63B, ICA1, DNAJC6, OCIAD1, EFHD2, SEC13, KCNJ10, PPM1H, PTGES3, PACS1, PTPN11, DPYSL2, YWHAZ, HCN2, PAFAH1B1, MCU, PCCA, SLC30A1, PLCG1, MTPN, NDUFS3, GRIN2B, SORBS1, PURA, PPME1, RPS28, BCAT1, ABCG2, KPNB1, SLC25A27, CSRP1, OGDH, OXR1, CRYZ, ARHGAP26, PLPPR4, WASF1, MPC2, TWF1, AMPD2, SGTB, TMED7, PYGM, GRIA2, HPCAL4, RAB3C, SPR, SDHB, CSNK2A1, IQSEC2, TPP2, ADGRB3, ACLY, SPTB, SOD2, GNL1, RAP1A, RPS17, OGA, MTCH1, AGK, ALDH1B1, TUBB3, ARHGAP21, PHB2, NAXD, NDUFB10, CLASP2, GNB5, MGST3, PSMC1, DIRAS1, WDR37, THSD7A, UNC13A, ATP5F1B, SETD7, TANC2, PRKAR2B, OCRL, PEBP1, BAIAP2, STRN, GRIK2, MTARC2, MUL1, SDHD, TIMCC, HNRNPK, WIPI2, MARK2, SRCIN1, CACNA1A, ENO2, ACSL6, AGPAT1, ASS1, MAP6, GRK2, DCLK1, HERC4, DNAJC11, FLOT2, PPP2R5C, NLGN2, NCAN, SYT12, PTPRD, TXNDC17, USO1, GPRIN1, STX12, EIF4E, FLOT1, VCAM1, BSN, LRPPRC, MYL6, NCEH1, LIN7C, NDUFA11, MTHFD1, KIF21A, GNB2, CAPN2, MIGA1, CAPZA1, RAB3B, SYT17, ZDHHC17, ASRGL1, TMX2, FKBP1B, PSMB6, PDAP1, MACF1, SYT2, ATP2B1, ACTR3B, ATP1A1, DHRS1, DNM1, SPECC1, MTHFD1L, MAL2, ALDH7A1, AMPH, AGFG1, GNG3, PRKCG, SURF4, TMED2, SLC12A5, COX5A, NECTIN1, ATIC, GNB1, RPLP2, NPEPPS, RNPEP, MYLK, SVOP, MPI, TMEM65, EPM2AIP1, CACNA1B, VCL, NOS1, ARPC2, FGF12, GOLGA7B, GRM2, ARHGAP1, AFDN, NUDT3, KCNA1, HMOX2, RMC1, CNKSR2, KBTBD11, PFKL, EMB, ATAT1, DNAL1, DPP6, DIRAS2, PLPPR2, KIT, FSCN1, DCLK2, TOMM70, SLC25A4, PDCD6IP, EIF4A2, KCNAB2, PHB1, HAGH, CDC37, MAP1A, ATP6V1B2, UBA5, GRHPR, PRMT1, PIP4K2C, VPS13C, STX6, TUBB4B, RAB35, OPA1, FKBP2, DOCK4, MT-ND4, LONP1, PCSK1N, RAPGEF4, LYPLA2, CORO1B, SAMM50, NDUFS5, PLEC, HSPA4L, APOO, BCAS3, ALDH2, SMAP2, GNAQ, RTN4, DPYSL3, PGK1, PREP, ADSS1, CROCC, ANXA7, NDRG2, GPI, HSPD1, CC2D1A, ATP6V1G1, IARS2, DHRS7B, UBE2N, CADPS, AK1, BRSK1, RPL23A, CASK, ALDH18A1, ATP8A1, PCBP1, PEF1, KLC1, PHYHIP, SHANK2, CTBP1, SCN3B, KCNAB1, CTNNA2, EIPR1, TXN, THY1, ATP1B3, ACOT13, ARHGEF2, NARS1, AAK1, PPP1CA, BASP1, PRKAB2, RPS13, SLC25A12, PGP, ATP6V0A1, GLUL, ANKS1B, DDI2, GPM6B, CPLX1, KIF13B, EPN1, PSMA5, RAP2B, SLC7A5, CDIPT, GRIN2A, RDH14, MAP2K4, RPH3A, EHD1, DLGAP3, GFM2, SYT1, CORO1C, ELOB, RPL36, MICAL3, RPL30, YWHAG, TPBG, CORO1A, ENSA, AP3D1, IDH3A, SYT7, PRRT1, RPL27A, PFDN4, YWHAB, TALDO1, IPO9, PTK2B, GDAP1L1, CPLX2, SLC4A1, PRDX4, LETM1, NDUFB5, MTMR1, LRFN4, CYP46A1, CDH13, PGM2L1, VAMP7, TIMM13, CHRM1, LRRC7, STXBP6, EEF1A2, PAIP1, CSNK2B, SRC, COPS7A, LAMP2, NT5C, SLC17A7, FKBP4, UBE2M, CYB5A, ABI1, SCP2, ABR, CPNE6, LYRM4, PSMD2, ANK2, RAB5B, MAPRE1, CSPG5, XPNPEP1, LAMP1, THEM4, SCCPDH, TPI1, TRIO, PPP2R1A, STIP1, DLGAP1, AHCYL2, ADCY1, STMN1, AP3S1, GPD1L, RPL10A, DDOST, CANX, EXTL2, CACNA2D1, SLC6A11, ANXA11, PDE1A, SLC25A5, KCNJ3, WDR7, PRKAR2A, NUMBL, SLC6A7, SBF1, CACYBP, SNX5, SLC7A8, NDUFC2, SYN1, CTTNBP2, DCTN4, SEPTIN5, MRPS9, DYNC1LI1, FH, EIF3C, SH3GL1, ARHGEF7, BCS1L, AK4, KIF5A, PDHA1, TAGLN3, AP2S1, ARMC1, SFXN3, FAAH, NWD2, QDPR, P4HB, PTP4A2, LRRC57, SNAP47, MAP1LC3A, PDIA3, COX7C, ADGRB2, CNP, PGAM1, LANCL2, RAB21, SYNGR1, GABRG2, EEF2, ATG3, SLC17A6, RPL27, RAB39B, GNA13, ABLIM2, OLA1, GFAP, ARHGDIA, NFASC, FAM162A, ANXA4, COTL1, TRIM2, ADCY9, GDI1, RIT2, SCAMP5, CRTC1, ATL1, ACTBL2, HSPE1, SYP, DBN1, MT3, CALB1, AGAP3, RAP1GDS1, PPP2CA, PSMB2, NTRK2, MAT2A, PRKCB, SRGAP3, HINT2, KCNIP4, TMEM11, HACD3, ITPR1, RIMS1, CST3, SYT11, FAIM2, ATP1B2, DDAH2, PSMB1, UQCRC2, SLC2A1, TIMM10, YWHAH, RAB23, HYCC2, GNAI3, SLC1A4, ATP6V0D1, AP1G1, PDP1, PABPC1, XPO7, RPL12, CA2, PDHX, ADGRL1, PNPLA8, EIF4A1, CFL2, KIF1A, DSP, MAG, XPOT, SLC1A1, TM9SF2, CHCHD6, ACSBG1, RPS19, LTA4H, NDUFB8, HGS, CYFIP2, PSMC3, PTPN9, RACK1, LYPD1, DRG2, SNAP91, PDXP, DLG4, HYOU1, PSMC5, KCND2, ITPKA, CNIH2, RPL17, GRM5, GRIPAP1, SYT3, MAGI2, LRP1, PDK3, CUL2, IMPACT, ERC1, AHSA1, EEF1A1, GMPS, PPP1R9B, SLC8A2, ACTR10, APC, STX16, DNM1L, COPS4, PSME1, RAB14, CHMP2A, ENDOD1, IPO7, ABHD6, MADD, NFU1, ECI2, HSPA5, RAP1B, DGKG, CAND1, KPNA3, ACSL1, GNG13, PRXL2A, GRPEL1, WDR13, DNPEP, HSD17B10, HSPA12B, CKAP5, TMEM109, CEP170, MTFP1, PPP3R1, GRM3, MAPK15, PSMA1, ALDOC, PPP1R21, PDE1B, ENTPD2, SNX3, MCTS1, DBNL, CDH2, NUDC, PPA2, OPCML, TPH2, NEFH, FECH, RAB18, SULT4A1, GOT2, TPD52, PAK3, FUNDC2, GLRX3, ARPC3, RGS7BP, ARL15, RASAL1, SYT5, ALB, TRHDE, PTPRA, TXNRD2, YWHAQ, ALDH3A2, CNRIP1, AP2B1, PFKM, ACTN2, DCTN2, CDS2, SVIP, TPPP, AKAP7, HIP1R, AJM1, SPG7, GSTM5, OGDHL, LAP3, ARHGAP39, WDR1, TXNL1, GLRX, MAPK1, EMC1, CYB5B, GPR37L1, CRYL1, PSMC2, ATP2B4, ENOPH1, SH3GL2, CMTM5, KCTD12, RHOB, GPS1, PSMB7, ACAP2, EZR, RTRAF, DSTN, SLC25A51, ABHD12, PPP2R5E, SLC25A11, HSP90B1, VAT1, ALG2, EEA1, RCN2, CSE1L, SCAMP3, IARS1, PIP5K1C, CAMK2G, NRCAM, ACSL5, HSPH1, NDUFA1, PTMS, TOMM22, FAM171B, ATP5PB, PRICKLE2, SHISA4, PYCR3, EIF4G1, RPN1, NDUFA5, SV2B, RAB4A, TKT, ESYT1, EXOC4, SCAMP1, MARCHF5, PPP1R7, VPS26B, VPS13A, AHCY, JUP, CHL1, ACADVL, NIPSNAP3B, FAM228B, DCTN1, CD47, AP2A2, PSMD1, SIRT2, ACAD9, PSPH, ATG7, MTCL3, ALDH5A1, CCT8, RRAS2, SDCBP, PICALM, ACO2, FAM131B, PAFAH1B2, FKBP8, ETFB, DLG1, VSNL1, ACTR2, SEC23A, NDUFS1, DYNLRB1, RAB12, AFG3L2, YARS1, HINT1, CEP170B, TUBB6, PRKAG2, GOT1, IPO5, COPS3, RPS20, NDRG3, RAB27B, ADGRL3, SLC5A3, TIMM9, PTGES2, RPL6, BRINP1, SURF1, GNG4, SLC9A1, NIT1, PLCB1, GBF1, CISD1, PRKAR1B, KCNA4, VPS28, UQCRC1, OSBPL1A, ACTN1, GNAZ, GSK3B, PSMC6, BCAN, ATP2B2, PARK7, PI4KA, ENO1, PLXNA1, RPL14, LY6H, IMMT, HAPLN1, ATP6V1D, WIPF3, PFN2, LXN, PPA1, PRKAA1, NTRK3, TUBB2B, FUNDC1, RAB10, RAPGEF5, ARL6IP5, CADM4, NDUFB9, PRPSAP2, PLXNB1, NDUFV1, VPS35, TUBB4A, PRDX2, CPNE2, RFTN2, ATP5MF, STAM, LGI1, VTI1A, GIT1, MAPK3, NCAM1, GRM1, WDR11, RPL7, MAP4, MTCH2, PCSK2, PGD, SCRN3, PHGDH, ADAM22, PPIB, ADD1, TUBB2A, CAPZA2, UGP2, NRP1, ARL8A, MT-CYB, THOP1, TRIM23, ASTN1, RTN1, MPST, GDI2, ARF6, FYN, INPP1, CKB, HCN4, LIN7A, EIF4G3, ADAM23, NAPA, NDUFS8, NDUFA7, MAP2, PTPMT1, USP5, CALB2, VDAC2, PORCN, ARPC5L, TMOD2, AARS1, L1CAM, LGALSL, FAM81A, VTI1B, TECR, HEBP1, CNTNAP1, BEGAIN, TSG101, NRXN1, PREX2, SLC7A14, KDSR, CALU, TM9SF3, TMEM14C, SCAMP4, ACOT7, GSTK1, TOLLIP, GNAO1, CAPNS1, SUGT1, SLC25A46, NPTX1, ABI2, PTPRE, LDHA, GMFB, RTN4RL2, TTN, GLS, AK3, GSTA4, DYNC1LI2, HARS1, SORT1, HDHD2, ARPC4, TFG, CMPK1, STRN4, HSD17B11, HNRNPA2B1, GNAI1, FNTB, ACOT11, NCDN, AGPAT5, RAB11FIP5, GDE1, RPS3, RGS14, NPTN, PLCL2, FAM171A2, DARS1, DGKI, EEF1D, DNM2, LYZL6, HK1, UQCRQ, BSG, PEX5L, EHD3, KCNQ2, RPS16, CACNB2, VPS26A, CAMK2A, CCT2, PDK2, RYR2, UQCRB, GAD1, ATP9A, SEPTIN6, HCN1, HTRA2, DNAJA1, ARMC10, CLU, EIF4H, SYNGR3, CAP1, NECAB2, FARSA, ATP6V1G2, SGSM1, NIPSNAP1, AP2M1, ELFN2, POR, EPHA4, NDUFA8, AP1M1, SLC8A1, MBP, TSN, PSAT1, PRKAR1A, CDC42, PFKP, EPB41L3, UQCR10, MPP1, STRN3, SORBS2, USP14, ACTG1, NAPB, DAGLA, MARK4, DLG3, TNR, SLC38A3, NTPCR, FN3KRP, TTC7B, ACTB, ACTR1A, VAT1L, MAP1S, SIPA1L3, PAK1, HSPA8, RAPGEF2, NAPG, NME1, MYADM, NDUFB1, SRR, PSMA2, HSP90AA1, TPM3, NTM, HSPA2, MT-ND2, ARL3, PDCD5, SKP1, PLPP3, RAB1A, PSMA7, COX6B1, PDXK, ADK, RPL18, LINGO1, RANBP1, HPRT1, RGS7, CPNE7, SLC39A12, RPS23, BIRC6, FABP3, DMXL2, YWHAE, PTRH2, GLG1, BRSK2, GNAS, ELMO2, ALDH1L1, PPP1CC, ANK3, SPTBN4, AGL, PSMA3, SCN1B, PCBP2, MDH1, PCMT1, TMX1, COASY, TOM1L2, NCKIPSD, NLGN3, EPHX1, PRKCE, ACADL, KGD4, NDUFS7, SLC9A6, BRK1, NT5DC3, FARP1, PCYOX1, NDUFA13, DMTN, CNDP2, RPL23, SLC1A3, GPX4, GAP43, KCNA2, HPCAL1, DST, SCG2, VCAN, HPCA, PSMA6, CPE, PALM2AKAP2, LIN7B, TOMM20, BPHL, DLST, GDAP1, RAC3, RPTOR, STX7, MT-CO1, SH3BGRL, CDH10, MT-CO2, TRAPPC2L, PPP3CA, PHF24

Column: 41398_2021_1256_MOESM6_ESM.xlsx-c_SynGO_annotation-Gene_Symbol
Caption: Supplementary Table 7
Genes (26): NOS1, MYH10, MARK2, FARP1, EXOC4, PIP5K1C, TRIO, ATP1A3, HNRNPA3, PLCG1, CTNND1, GRIA2, GAD2, RAB1B, GRIA1, ACTN2, STX7, SPTB, SPTBN1, HRAS, ARF1, PRKCA, CAMK2A, PRKCB, CDH10, SPTBN2
